Paper: PMC12389077
Source: Rummagene, which extracts columns of genes from supplementary tables. Genes are given as human symbols even where the study used another organism, and not in the table's order.

Column: pharmaceuticals-18-01194.nxml-Table_1-SPINK_Member
Genes (7): SPINK1 SPINK13 SPINK2 SPINK4 SPINK6 SPINK7 SPINK9
